Paper: PMC11540775
Source: Rummagene, which extracts columns of genes from supplementary tables. Genes are given as human symbols even where the study used another organism, and not in the table's order.

Column: fchem-12-1467438.nxml-TABLE_4-Unnamed_0
Genes (9): C12orf57 C2 C3 C4A C5 C6 C7 C9 SUPT20H
